Paper: PMC9205768
Source: Rummagene, which extracts columns of genes from supplementary tables. Genes are given as human symbols even where the study used another organism, and not in the table's order.

Column: 41591_2022_1793_MOESM3_ESM.xlsx-Supplementary_Table_1-Unnamed_8
Caption: a number of shared somatic variants in the granulocytes of both twins. We identified 5**1**  Excel workbook with multiple tabs containing Supplementary Tables 1–12 (one table per tab). The tables have also been provided in the Supplementary Information PDF file
Genes (548): PNPT1, HECTD4, CTNNA3, ABCD2, NDUFAF6, LTA, ZNF572, PCMTD2, LRGUK, TFEC, CSMD1, TXNDC16, APP, SRD5A1, HYCC2, SLC35D2, SMCO4, AKT3, SMUG1, MLXIPL, NRG1, C6orf89, KCTD8, ZNF804B, PRDM15, KIAA1217, OCA2, MEGF9, EPM2A, BAZ1A, FBXO34, C1orf53, GAREM1, MBD5, AFTPH, FAT3, NHS, KCNQ5, RFTN2, ANTXRL, CTNNA2, DPP6, CPNE8, MFSD2B, KCNH5, CNTNAP2, GRIA4, PECAM1, KMT2C, DIAPH3, FAM135B, NETO2, MTHFD2L, PDE2A, MGAT4C, RBMS3, HORMAD2, PTCD3, CAMK4, SLC22A2, ATXN10, DIP2B, RUNX1, KCND3, ADARB2, CTNND2, RYBP, CASP3, RGS8, SPOCK1, FRK, SYNDIG1, POLR2F, ROBO2, FMN2, MRGPRX2, CYP2C9, THSD4, VSNL1, ARIH1, RASAL2, ULK1, MAML3, SFMBT1, LRRTM4, PPP2R2B, HECW2, CILP2, CERKL, COL28A1, ADAM18, R3HDM1, ITSN2, PEAK1, KCMF1, RREB1, CCDC102B, KIT, PCDH11Y, ANKS1B, ABHD17C, BBS9, LHPP, LRP1B, EFCAB6, FRMPD4, ATXN1, NRG3, RYR2, LARGE1, DNAH11, DLG2, TTLL4, FHIT, CNBD1, THSD7B, OTOG, LCE3E, POTEJ, USHBP1, SNX9, TET2, SERPINB2, SYNGR2, KLHL6, TAFA3, PKHD1L1, COL4A6, ZNF525, DYNC1LI1, PTPRG, SHISAL1, ALK, C6, HNRNPLL, NKAIN2, SPIN3, EPB41, AUTS2, FSTL5, ANKRD30B, NXPE2, PCED1B, GABRB1, CFHR3, UTP6, OXTR, MYH13, ST3GAL1, PCDH9, OR56A3, SPATA9, NOX4, PTN, RAB3C, KSR2, STIM2, LGR4, FOXR1, ZNG1E, STON2, GREB1, GRK4, PACSIN2, CD1B, PRKCA, SLC6A17, HYDIN, DOCK8, HTRA1, CTCF, PDHX, PXN, AKAP17A, DHTKD1, CLEC2L, PCDHA7, MAP7D2, NTN4, SLC7A13, SYT16, SERPINE3, HIBCH, HMCN2, ELK3, SEC16A, GLCE, EML1, CFAP74, COL19A1, SYT1, DSCAM, GSE1, NTRK3, SPNS2, SMC6, VPS53, NLRP7, STRADA, ELAVL2, MMAA, ACAD10, CFAP251, MILR1, CHFR, CDK14, MCTP1, CLEC2D, POLR3E, SLC44A1, NWD1, MED15, FAM185A, SHROOM3, KRT36, LRMDA, C13orf42, HDGFL3, ZNF180, LINGO2, ASH1L, TNFRSF9, ADAMTS18, ARHGEF4, CNTN6, PTPRQ, SYN3, HSD17B4, TEX9, MED27, SCAMP1, CDC42SE2, SLC1A3, ODAD2, ISOC2, CALR, TPTE, HSPBP1, CNTN3, CABP5, TAFA5, MMS22L, RTP4, PTPRZ1, GABRB2, TENM4, DPYS, CLDN10, TBCD, TDRP, STX8, MAN1C1, PLGRKT, GABBR2, MYO1B, WASHC1, TSHZ2, PON1, BABAM2, LRP8, AMTN, ZMAT3, ZNF236, CD96, ARID2, SMC3, BMPER, ENTPD3, HELLS, CARF, ST14, ASTN1, ACYP2, DGKI, PPP1R9A, SLC19A3, PTPRM, CD4, ADNP, JAKMIP3, ACOT12, CAV3, GBX2, ACSM5, ILDR2, IL17RD, ADCY10, ADGRL3, POLE, TUT4, OSBPL10, BCAR3, KIAA0040, NRK, IL36B, DYNC1I1, MID1, JAKMIP2, MBOAT1, AP1M1, MYOZ2, CDH13, SLC50A1, FGFBP2, COMMD10, COL5A1, PLPPR1, RASSF8, DOP1B, ANK3, FLRT3, WASHC4, CMTM3, KANK1, TANC2, INHBA, TRAF5, GRIK2, UMODL1, ASXL2, TSPAN18, ZNF286A, RORA, MAPK4, ART3, LRIT3, POLR1D, AGBL4, DENND4C, IMMP2L, DLGAP2, CDH18, HERC6, NTRK2, MSGN1, STK3, TRIM8, ZFP90, TTYH2, NPC1L1, FGF12, KLRG1, CDH8, DISC1, RC3H2, SLC25A31, PRAMEF11, PRKD1, EPHA6, DENND2B, TMEM132D, MAPKAP1, SLC17A8, GALNT18, FBXO17, WDR38, TPTE2, CRYBG2, SHROOM2, CDC14C, PTPRD, ZFHX3, RBFOX1, ADCY7, ENKUR, ZNF248, KALRN, NTN1, CHRM3, ZNF107, PALLD, AMER1, CNKSR2, HSD17B2, TIAM1, CCM2, ETV6, SBF1, RBFOX3, MPPED2, SPHKAP, LMCD1, MALRD1, SPTBN4, RMI2, ZBTB37, ONECUT2, PPP2R2C, CBFB, DCC, RAP1GAP2, TTLL6, ZNF79, NCAPD2, DAB1, MTMR14, FANK1, MINDY4B, CELF2, ADGRF1, CNTLN, SUMF1, PDCL3, PPP4R1, KCNQ3, TTC28, DPP10, LRRC9, EYA1, JMY, NBEA, LETM1, CDCP2, DOCK3, LTBP1, INA, MAPK10, ARHGEF28, ATRNL1, DYRK1A, BSX, OR6A2, PTPRT, NWD2, NFIB, GALNT17, CD8A, NUP214, COL23A1, CAMTA1, CA10, KLB, ANO1, OPCML, TMEM135, ENPEP, RGS22, SH3BP4, ARHGAP26, CSGALNACT1, PKIA, CEP135, MAIP1, NAV3, PIP5K1C, TMEM54, PXDNL, LTA4H, MTUS1, RAB5B, TMEM232, AGAP1, MMP26, VGLL3, SEL1L2, CNTNAP5, ANXA2, GRM7, CD300A, ZNF483, CDKN2AIP, NR2F1, EBF2, FAM171A1, MINDY4, IFT54, CIAO3, SPIC, TMEM132C, ANKMY1, MEP1B, GLIS3, DBNL, CRISP1, TMEM150C, PCDH15, UGT2A1, FSHR, ZCCHC2, RBPJ, HECW1, OLFM1, MTM1, TRDN, ACTL8, CEP164, OXCT1, STXBP1, JRKL, PDE3A, TCERG1L, TMEM132E, KCNAB1, RAD18, CLVS1, ESRRG, LRRC4C, ADAMTS12, NPHP1, PGLYRP2, CYLC2, UTP4, CEMIP, LTN1, STX7, G6PD, SCTR, PDE4D, SPACA7, SNTG1, ALDH1L1, CHD1L, CNTNAP3, CEP290, RSPO2, CCDC110, SEMA5A, MPV17, LMLN, TENM3, GMDS, CCDC178, CYP4Z1, FRMD3, CYP4A11, CCL26, ZNF717, MKNK1, BBX, FBN3, TRPS1, MVK, DTNA, PRLR, SLC25A21, ADCY2, CUX1, SHC4, PKN1, EPB41L2, SLTM, MAP4K3, ALOX15B, GRIK3, VWF, ETS1, EVC, RAPGEF6

Column: 41591_2022_1793_MOESM3_ESM.xlsx-Supplementary_Table_3-Unnamed_9
Genes (15): CTCF, CALR, RTP4, BCAR3, AGAP1, ADGRL3, RYR2, PPP4R1, RBPJ, MTMR14, MYOZ2, RREB1, GALNT17, HECW1, INA

Column: 41591_2022_1793_MOESM3_ESM.xlsx-Supplementary_Table_4-Unnamed_9
Genes (8): CALR, ENKUR, LRP8, CEP290, MED27, OTOG, TET2, KCNH5

Column: 41591_2022_1793_MOESM3_ESM.xlsx-Supplementary_Table_9-Unnamed_2
Genes (6): RYR2, TET2, CALR, AGAP1, JAK2, TENM4

Column: 41591_2022_1793_MOESM3_ESM.xlsx-Supplementary_Table_10-Unnamed_1
Genes (66): SETD2, KRAS, SH2B3, NRAS, ANKRD26, CBLB, GATA1, TP53, U2AF1, SETBP1, CHEK2, KDM6A, SMC3, GATA2, STAT5B, JAK3, CUX1, DNMT3A, ATRX, KMT2A, PTEN, CEBPA, BRAF, CDKN2A, SF3B1, FBXW7, BRCC3, ASXL1, NF1, SRSF2, WT1, HRAS, IDH1, KIT, CALR, RAD21, TET2, IDH2, STAT3, BCOR, SETDB1, STAG1, EZH2, JAK2, DDX41, CBL, NFE2, IKZF1, PTPN11, CBLC, SMC1A, FLT3, RUNX1, PDGFRA, MYD88, NPM1, ETV6, PPM1D, NOTCH1, PHF6, BCORL1, ABL1, STAG2, CSF3R, MPL, ZRSR2

Column: 41591_2022_1793_MOESM3_ESM.xlsx-Supplementary_Table_12-Unnamed_1
Genes (21): DNM2, ASXL1, ARID2, AFF3, CBLB, AR, APC, CEBPA, CUX1, ATRX, CBL, ABL2, ATE1, CHEK2, DNMT3A, BCOR, CDKN2A, BRAF, ATM, CREBBP, CALR

Column: 41591_2022_1793_MOESM3_ESM.xlsx-Supplementary_Table_12-Unnamed_2
Genes (21): KIT, ERCC2, EP300, KDM5C, FBXW7, FLT3, KMT2C, IDH1, JAK2, ETV6, IKZF1, IDH2, FOXP1, KRAS, GNB1, KDM5A, LZTR1, KDM6A, GATA2, EZH2, GNAS

Column: 41591_2022_1793_MOESM3_ESM.xlsx-Supplementary_Table_12-Unnamed_3
Genes (20): NRAS, PHF6, MYO5A, MYD88, KMT2A, PRPF40B, MYC, KMT2C, NPM1, PTEN, PTPN11, PPM1D, NOTCH1, PABPC1, KMT2E, PTPRD, MRTFA, MPL, NF1, PPARG

Column: 41591_2022_1793_MOESM3_ESM.xlsx-Supplementary_Table_12-Unnamed_4
Genes (19): WT1, TP63, RET, SH2B3, RB1, SF1, RUNX1, ZRSR2, TMEM127, TET2, SRSF2, RAD21, U2AF1, STAG2, SDHAF2, SF3B1, TP53, SF3A1, STAT3
